Source: Rummagene, which extracts columns of genes from supplementary tables. Genes are given as human symbols even where the study used another organism, and not in the table's order.

Genes (17): TMEM178B, KIF6, ITGAL, PTPRD, ANKRD17, SIPA1L2, BPIFA2, PDE1C, WNT10A, SH2D4A, RNASET2, P2RY2, AAMP, OPA1, FHIT, RBMS3, KPNA4
Column: 12863_2024_Article_1215.nxml-Table_1-Gene_s; 12863_2024_1215_MOESM2_ESM.xlsx-Supp_Table-3-Unnamed_7

Genes (126): SNX10, KCNH1, AMY1C, ADAMTS3, DMRTA1, SH2D4A, BOC, NT5DC1, APTX, SLC16A10, RARB, EGLN3, RBMS3, ABCG2, SLC22A24, SMAD2, TMEM219, LYZL2, PIP5K1B, OPA1, EYA1, DRD3, CFAP92, CNTN4, FAM110B, RNASET2, TMEM59L, MYO16, TSHR, VSTM2A, SIK3, APBB2, ALK, OSBPL3, SIPA1L2, KCNJ3, RHCG, TBX4, IL17D, ATXN7L1, CPNE4, NFASC, MRPL58, P2RY2, ANO2, NPEPPS, DPP10, ADCY3, SYT14, PM20D1, CEP104, MTMR3, PAPOLG, PCDH9, OPCML, MAMSTR, BPIFA2, ITPKB, FAM194C, MPPED2, SIRAL2, TMEM178B, MTURN, CTNNA3, MAP3K7CL, MGAM, UMAD1, GRIN2B, FIBIN, ADAMTS2, DSCAM, ZNF277, PBX3, THSD4, BBS9, PTPRD, HPCAL1, NEDD9, SIDT1, NEO1, CFH, ABCB5, ELF4, STAG1, FHIT, PROM1, FSTL4, AAK1, SALL1, AAMP, RPS6KA2, TRIM46, PDE1C, PVALB, TRIB2, CDH9, DYM, ALLC, KIF6, CCDC150, PLPPR5, CDKN3, ANKRD17, ROBO1, IRAK3, ARHGAP15, MTMR4, CA12, BCOR, EXOC2, RPSA2, ITGAL, PTGER3, GABRP, KPNA4, WNT10A, CHST8, ZNF610, ZGRF1, CUBN, GRID1, ACSS3, ZNF804B, ZNF98, F10, LRRC28
Column: 12863_2024_1215_MOESM2_ESM.xlsx-Supp_Table-1-Unnamed_4

Genes (71): KCNJ3, DRD3, RBMS3, SLC22A24, TSHR, ANKRD17, SH2D4A, KIF6, RPSA2, PVALB, TMEM59L, ADCY3, PIP5K1B, KPNA4, ROBO1, AAMP, PROM1, P2RY2, AMY1C, CA12, CUBN, BPIFA2, SYT14, OPCML, GABRP, SMAD2, WNT10A, CNTN4, FSTL4, ALLC, RHCG, ALK, BBS9, PBX3, PTPRD, IRAK3, PAPOLG, ARHGAP15, CFH, CDH9, BCOR, SIRAL2, TBX4, FHIT, NEDD9, MAMSTR, SIK3, UMAD1, NPEPPS, ITGAL, KCNH1, TMEM178B, FAM110B, TRIM46, SALL1, RARB, ITPKB, OSBPL3, DPP10, ANO2, GRIN2B, PDE1C, OPA1, EXOC2, DMRTA1, RNASET2, MPPED2, STAG1, NEO1, SIPA1L2, TMEM219
Column: 12863_2024_1215_MOESM2_ESM.xlsx-Supp_Table-2-Unnamed_3

Paper: PMC11149341
